Source: Rummagene, which extracts columns of genes from supplementary tables. Genes are given as human symbols even where the study used another organism, and not in the table's order.

Genes (24): CCR2, CD14, CD19, CD274, CD33, CD4, CD48, CD7, CD8A, CLEC2D, FAS, HAVCR2, HLA-C, HLA-E, IL3RA, KLRB1, KLRF1, MICA, MICB, NCAM1, NCR3LG1, SLAMF6, SLAMF7, THBD
Column: Table_2.xlsx-Sheet1-Unnamed_1
Caption: Click here for additional data file

Genes (27): B3GAT1, CD14, CD19, CD2, CD226, CD33, CD38, CD4, CD69, CD8A, CD96, CXCR6, KIR2DL1, KIR2DL3, KIR2DS2, KIR2DS4, KIR3DL1, KLRC1, KLRC2, KLRD1, KLRK1, LILRB1, NCAM1, NCR3, SELL, SLAMF6, TIGIT
Column: Table_1.xlsx-Sheet1-Unnamed_1
Caption: Click here for additional data file

Paper: PMC8866573
